Gene lists read by software from the paper's tables and supplementary files (Rummagene). Names were converted to human gene symbols, whatever the organism studied; row order is not kept.

Genes (11): BBS9, C7, PLAC8, C3, C2, NUCLEOLIN, C6, SUPT20H, C12orf57, C9, C4A
Column: fchem-06-00506.nxml--Assignment
Caption: The **1**  NMR data (δ) for CETDC2C3C4C6C7C8C9C10C12C13C15C16C18C20C21(C21′)C23C24(C24')

Paper: PMC6204365
